Gene lists read by software from the paper's tables and supplementary files (Rummagene). Names were converted to human gene symbols, whatever the organism studied; row order is not kept.

Genes (14): ABCA7 AKR1C2 ANK3 APOE CLU FERMT2 GRN PRDM7 RASGEF1C SCN8A SEC61G SLC38A1 SORL1 TREM2
Column: fnagi-16-1459796.nxml-Table_2-Unnamed_0

Paper: PMC11408238
